Paper: PMC11492786
Gene lists read by software from the paper's tables and supplementary files (Rummagene). Names were converted to human gene symbols, whatever the organism studied; row order is not kept.

Column: 12950_2024_414_MOESM1_ESM.pdf-0-Unnamed_0
Genes (13): ACAA2, ACADM, ACADSB, ACAT1, ACLY, ACO2, ACSL5, ACSS2, ADGRE3, AKIRIN1, ANXA1, ANXA4, ANXA5

Column: 12950_2024_414_MOESM1_ESM.pdf-1-AKIRIN1
Genes (8): ANXA1, ANXA4, ANXA5, AP3B2, AP4E1, ARSA, ATP5MF, XPNPEP3

Column: 12950_2024_414_MOESM1_ESM.pdf-2-CCNA2
Genes (16): CCNB2, CD14, CD177, CD37, CD44, CD53, CD59, CD63, CD82, CDK1, CDKN2C, CEACAM4, CHI3L1, CHIT1, CLEC4D, CLEC5A

Column: 12950_2024_414_MOESM1_ESM.pdf-3-COX7C
Genes (15): CPT1A, CRISP3, CS, CST3, CSTA, CTSA, CTSB, CTSD, CTSG, CTSH, CTSS, CXCR2, E2F2, FADS1, FCGR3B

Column: 12950_2024_414_MOESM1_ESM.pdf-4-MRPL18
Genes (7): COXFA4, MS4A3, NDUFA9, NDUFB5, NDUFB9, NDUFS3, NPC1

Column: 12950_2024_414_MOESM1_ESM.pdf-6-PKM
Genes (14): PLA2G7, PLD1, PPA2, PRTN3, PSMA1, PSMA5, PSMA6, PSMB2, PSMB6, PSMC2, PSMD1, PSMD11, PSMD14, PSMD3

Column: 12950_2024_414_MOESM1_ESM.pdf-7-RPL35
Genes (5): RPL4, RPL5, RPS15, RPS15A, RPS27L
